Paper: PMC5896562 (part 1 of 67)
Gene lists read by software from the paper's tables and supplementary files (Rummagene). Names were converted to human gene symbols, whatever the organism studied; row order is not kept.

Column: NIHMS882515-supplement-Supp_Table_2.xlsx-IC_All_Hairpin_Scores_RPM_Value-Unnamed_1; NIHMS882515-supplement-Supp_Table_2.xlsx-Culture_All_Hairpin_Scores_RPM-Unnamed_1
Caption: of at least two non-overlapping shRNAs that effectively mediated cellular depletion (Fig. 1b and **Supplementary Table 2**)
Genes (405): ACTL6B, AFF1, AFF4, AIRE, AKAP1, ARID4A, ARID4B, ASH1L, ASH2L, ASXL1, ASXL2, ASXL3, ATAD2, ATAD2B, ATAT1, ATM, ATR, ATRX, AURKB, BAZ1A, BAZ1B, BAZ2A, BAZ2B, BMI1, BOP1, BPTF, BRD1, BRD10, BRD2, BRD3, BRD4, BRD7, BRD8, BRD9, BRDT, BRPF1, BRPF3, BRWD1, BRWD3, CARM1, CBX1, CBX2, CBX3, CBX4, CBX5, CBX6, CBX7, CBX8, CDY1, CDY2A, CDYL, CDYL2, CECR2, CHAF1A, CHAF1B, CHD1, CHD1L, CHD2, CHD3, CHD4, CHD5, CHD6, CHD7, CHD8, CHD9, CLOCK, CREBBP, CSTL1, CXXC1, DIDO1, DMAP1, DNMT1, DNMT3A, DNMT3B, DNMT3L, DOT1L, DPF1, DPF2, DPF3, DPY30, EED, EHMT1, EHMT2, ELP3, ELP4, EP300, EP400, EPC1, EPC2, ERCC5, EZH1, EZH2, FBXL19, FBXO17, FBXO44, FBXW9, FKBP1A, FKBP2, FKBP5, FMR1, FXR2, G2E3, GADD45A, GADD45B, GAPDH, GLYR1, GTF2B, GTF2F1, GTF2H1, GTF3C4, H2AZ1, HAT1, HCFC1, HDAC1, HDAC10, HDAC11, HDAC2, HDAC3, HDAC4, HDAC5, HDAC6, HDAC7, HDAC8, HDAC9, HDGF, HDGFL1, HDGFL2, HDGFL3, HELLS, HIF1AN, HIRA, HLTF, HR, HSPBAP1, ING1, ING2, ING3, ING4, ING5, INO80, INTS12, IWS1, JADE1, JADE2, JADE3, JARID2, JMJD1C, JMJD4, JMJD6, JMJD7-PLA2G4B, JMJD8, KANSL1, KAT2A, KAT2B, KAT5, KAT6A, KAT6B, KAT7, KAT8, KDM1A, KDM1B, KDM2A, KDM2B, KDM3A, KDM3B, KDM4A, KDM4B, KDM4C, KDM4D, KDM4E, KDM5A, KDM5B, KDM5C, KDM5D, KDM6A, KDM6B, KDM7A, KDM8, KMT2A, KMT2C, KMT2E, KMT5A, KMT5B, KMT5C, L3MBTL1, L3MBTL2, L3MBTL3, L3MBTL4, LBR, MBD1, MBD2, MBD3, MBD4, MBD5, MBTD1, MECOM, MECP2, MEN1, MLLT10, MLLT6, MORF4L1, MPHOSPH8, MSH6, MSL3, MTA1, MTA2, MTA3, MTF2, MYC, NAP1L1, NAP1L2, NAP1L3, NCOA1, NCOA3, NCOR1, NCOR2, NSD1, NSD2, NSD3, ORC1, PADI1, PADI2, PADI3, PADI4, PADI6, PAF1, PARP1, PARP2, PAXIP1, PBRM1, PCGF1, PCGF2, PCGF5, PCGF6, PCMT1, PHC1, PHC2, PHC3, PHF1, PHF10, PHF11, PHF12, PHF13, PHF14, PHF19, PHF2, PHF20, PHF20L1, PHF21A, PHF21B, PHF23, PHF3, PHF5A, PHF6, PHF7, PHF8, PHIP, PHRF1, POLR2B, PPARGC1A, PRDM1, PRDM10, PRDM11, PRDM12, PRDM13, PRDM14, PRDM15, PRDM16, PRDM2, PRDM4, PRDM5, PRDM6, PRDM7, PRDM8, PRDM9, PRKAA1, PRKAA2, PRKCD, PRMT1, PRMT2, PRMT3, PRMT5, PRMT6, PRMT7, PRMT8, PSIP1, PWWP2B, PYGO1, PYGO2, RAG2, RAI1, RBBP4, RBBP5, RBBP7, REN, RING1, RIOX1, RIOX2, RNF17, RNF2, RNF20, RNF217, RNF40, RPA3, RPH3A, RSF1, SATB1, SCMH1, SCML2, SCML4, SETD1A, SETD1B, SETD2, SETD3, SETD4, SETD5, SETD6, SETD7, SETDB1, SETDB2, SETMAR, SFMBT1, SFMBT2, SGF29, SHPRH, SIN3A, SIN3B, SIRT1, SIRT2, SIRT3, SIRT4, SIRT5, SIRT6, SIRT7, SMARCA1, SMARCA2, SMARCA4, SMARCA5, SMARCC1, SMARCC2, SMARCD1, SMARCD3, SMARCE1, SMN1, SMNDC1, SMYD1, SMYD2, SMYD3, SMYD4, SMYD5, SND1, SP100, SP110, SP140, SP140L, SRCAP, SSRP1, STK31, SUPT16H, SUV39H1, SUV39H2, SUZ12, TAF1, TAF1L, TAF3, TCEA1, TCF19, TCF20, TDG, TDRD1, TDRD10, TDRD12, TDRD3, TDRD5, TDRD6, TDRD7, TDRD9, TDRKH, TET1, TET2, TET3, TP53BP1, TRIM24, TRIM28, TRIM33, TRIM66, UBE2A, UBE2B, UBE2E1, UBE2I, UBR7, UHRF1, UHRF2, USP17L5, USP22, USP27X, USP51, UTY, WDR5, WDR82, ZCWPW1, ZCWPW2, ZGPAT, ZMYND11, ZMYND8

Column: NIHMS882515-supplement-Supp_Table_2.xlsx-IC_Gene_Hit_rank-Target_Gene; NIHMS882515-supplement-Supp_Table_2.xlsx-Culture_Gene_Hit_Rank-Target_Gene
Caption: of at least two non-overlapping shRNAs that effectively mediated cellular depletion (Fig. 1b and **Supplementary Table 2**)
Genes (352): AFF1, AFF4, AKAP1, ARID4A, ARID4B, ASH1L, ASH2L, ASXL1, ASXL2, ATAD2, ATAD2B, ATAT1, ATM, ATR, ATRX, AURKB, BAZ1A, BAZ1B, BAZ2A, BAZ2B, BMI1, BOP1, BPTF, BRD1, BRD10, BRD2, BRD3, BRD4, BRD7, BRD8, BRD9, BRPF1, BRPF3, BRWD1, BRWD3, CARM1, CBX1, CBX2, CBX3, CBX4, CBX5, CBX6, CBX7, CBX8, CDYL, CECR2, CHAF1A, CHAF1B, CHD1, CHD1L, CHD2, CHD3, CHD4, CHD6, CHD7, CHD8, CHD9, CLOCK, CREBBP, CXXC1, DIDO1, DMAP1, DNMT1, DNMT3A, DNMT3B, DOT1L, DPF1, DPF2, DPF3, DPY30, EED, EHMT1, EHMT2, ELP3, ELP4, EP300, EP400, EPC1, EPC2, ERCC5, EZH1, EZH2, FBXL19, FBXO17, FBXO44, FBXW9, FKBP1A, FKBP2, FKBP5, FMR1, FXR2, G2E3, GADD45A, GADD45B, GLYR1, GTF2B, GTF2F1, GTF2H1, GTF3C4, H2AZ1, HAT1, HCFC1, HDAC1, HDAC10, HDAC11, HDAC2, HDAC3, HDAC4, HDAC5, HDAC6, HDAC7, HDAC8, HDAC9, HDGF, HDGFL2, HDGFL3, HELLS, HIF1AN, HIRA, HLTF, HR, HSPBAP1, ING1, ING2, ING3, ING4, ING5, INO80, INTS12, IWS1, JADE1, JADE2, JADE3, JARID2, JMJD1C, JMJD4, JMJD6, JMJD8, KANSL1, KAT2A, KAT2B, KAT5, KAT6A, KAT6B, KAT7, KAT8, KDM1A, KDM1B, KDM2A, KDM2B, KDM3A, KDM3B, KDM4A, KDM4B, KDM4C, KDM4D, KDM5A, KDM5B, KDM5C, KDM6A, KDM6B, KDM7A, KMT2A, KMT2C, KMT2E, KMT5A, KMT5B, KMT5C, L3MBTL1, L3MBTL2, L3MBTL3, LBR, MARCHF5, MBD1, MBD2, MBD3, MBD4, MBD5, MBTD1, MECOM, MECP2, MEN1, MLLT10, MLLT6, MORF4L1, MPHOSPH8, MSH6, MSL3, MTA1, MTA2, MTA3, MTF2, NAP1L1, NAP1L2, NAP1L3, NCOA1, NCOA3, NCOR1, NCOR2, NSD1, NSD2, NSD3, ORC1, PADI2, PAF1, PARP1, PARP2, PAXIP1, PBRM1, PCGF1, PCGF2, PCGF5, PCGF6, PCMT1, PHC1, PHC2, PHC3, PHF1, PHF10, PHF12, PHF13, PHF14, PHF19, PHF2, PHF20, PHF20L1, PHF21A, PHF23, PHF3, PHF5A, PHF6, PHF7, PHF8, PHIP, PHRF1, POLR2B, PPARGC1A, PRDM10, PRDM11, PRDM15, PRDM2, PRDM4, PRDM5, PRKAA1, PRKCD, PRMT1, PRMT2, PRMT3, PRMT5, PRMT6, PRMT7, PSIP1, PWWP2B, PYGO1, PYGO2, RAI1, RBBP4, RBBP5, RBBP7, RING1, RNF2, RNF20, RNF217, RNF40, RPA3, RSF1, SATB1, SCMH1, SCML2, SETD1A, SETD1B, SETD2, SETD3, SETD4, SETD5, SETD6, SETD7, SETDB1, SETDB2, SETMAR, SFMBT1, SFMBT2, SGF29, SHPRH, SIN3A, SIN3B, SIRT1, SIRT2, SIRT3, SIRT4, SIRT5, SIRT6, SIRT7, SMARCA1, SMARCA2, SMARCA4, SMARCA5, SMARCC1, SMARCC2, SMARCD1, SMARCD3, SMARCE1, SMN1, SMNDC1, SMYD2, SMYD3, SMYD4, SMYD5, SND1, SP100, SP110, SP140L, SRCAP, SSRP1, SUPT16H, SUV39H1, SUV39H2, SUZ12, TAF1, TAF1L, TAF3, TCEA1, TCF20, TDG, TDRD3, TDRD7, TDRKH, TET1, TET2, TET3, TP53BP1, TRIM24, TRIM28, TRIM33, TRIM66, UBE2A, UBE2B, UBE2E1, UBE2I, UBR7, UHRF1, UHRF2, USP22, USP27X, USP51, WDR5, WDR82, ZCWPW1, ZCWPW2, ZGPAT, ZMYND11, ZMYND8

Column: NIHMS882515-supplement-Supp_Table_4.xlsx-GSEA_Genesets_Analyzed-ATP5E
Caption: to annotate differentially enriched biological pathways (Fig. 2b, c, Extended Data Fig. 4, and **Supplementary Table 4a–f**)
Genes (2462): A2M, AASS, AATF, ABCA2, ABCB6, ABCB8, ABCB9, ABCC4, ABCD1, ABHD2, ABHD6, ABHD8, ABI2, ABL1, ABR, ACAA1, ACAA2, ACAD8, ACADSB, ACAP2, ACER2, ACER3, ACKR3, ACLY, ACOX1, ACSL1, ACSM3, ACSS2, ACTB, ACTL6A, ACTN1, ACTR2, ACVR2A, ACYP2, ADA, ADAM12, ADAM15, ADAM17, ADAM22, ADAM23, ADAM9, ADAMTS1, ADAMTS8, ADAMTS9, ADAMTSL1, ADAR, ADCY2, ADCY3, ADCY6, ADCY7, ADGRB2, ADH5, ADIPOR1, ADM, ADORA2A, ADORA2B, ADRB2, ADRM1, ADSS2, AFTPH, AGPAT1, AGPAT3, AGPS, AGRN, AHCY, AHCYL1, AHNAK2, AHR, AIF1L, AIFM1, AK2, AK4, AKAP1, AKAP10, AKAP11, AKAP12, AKAP13, AKAP19, AKAP8, AKT1, AKT2, AKT3, AKTIP, ALAS1, ALCAM, ALDH1B1, ALDH2, ALDH3A2, ALDH6A1, ALDH7A1, ALDH9A1, ALDOA, ALDOC, ALG10B, ALG12, AMD1, AMFR, AMIGO2, AMOT, AMPD2, ANAPC5, ANGPTL2, ANGPTL4, ANK3, ANKLE2, ANKRA2, ANKRD9, ANLN, ANXA1, ANXA13, ANXA6, AOC2, AOPEP, AP2A2, AP2M1, AP2S1, AP3M1, AP5Z1, APBB1, APBB2, APC, APEH, APIP, APLP1, APOC1, APOC2, APP, APPBP2, APTX, AREL1, ARFGEF2, ARFIP2, ARHGAP23, ARHGAP26, ARHGAP27, ARHGAP45, ARHGAP5, ARHGEF11, ARHGEF12, ARHGEF2, ARHGEF3, ARHGEF6, ARID1A, ARID4B, ARID5B, ARL1, ARL6IP1, ARL6IP5, ARLN, ARMCX6, ARNT, ARPC2, ARPC4, ART3, ASAH1, ASB6, ASF1B, ASNS, ASNSD1, ASPH, ASPM, ASPNAT, ASS1, ATF1, ATF3, ATF4, ATF5, ATG9B, ATIC, ATM, ATP11A, ATP1B2, ATP2A2, ATP2A3, ATP2B1, ATP2C1, ATP5F1A, ATP5F1B, ATP5F1C, ATP5F1D, ATP5IF1, ATP6V0C, ATP6V0D1, ATP6V0E2, ATP6V1B1, ATP6V1B2, ATP6V1C1, ATP6V1F, ATP6V1G1, ATP6V1G2, ATP6V1H, ATP7B, ATP8B2, ATR, ATRIP, ATRN, ATXN10, ATXN7, AURKA, AXIN1, AZGP1, B2M, B3GALNT1, B3GALT6, B3GAT1, B4GALT1, B4GALT3, BACE1, BACE2, BAIAP2, BAK1, BAMBI, BANF1, BARD1, BBIP1, BBLN, BBOF1, BCAN, BCAR1, BCAT1, BCKDHB, BCL10, BCL11A, BCL2, BCL2L1, BCL2L2, BCR, BDH1, BFAR, BHLHE40, BHLHE41, BID, BIK, BIN3, BIRC3, BIRC5, BLMH, BLVRB, BMAL2, BMF, BMI1, BMP1, BMP2, BMP2K, BMPR1A, BMPR1B, BNIP3, BNIP3L, BORA, BPNT2, BRAF, BRCA1, BRCA2, BRD8, BRD9, BRF1, BRIP1, BST2, BTG1, BTG2, BUB1, BUB1B, BUB3, BUD23, C19orf53, C1R, C1orf52, C2, C7orf25, C9orf40, CA12, CA13, CA2, CA9, CACNA2D1, CACNB2, CACNB4, CACYBP, CAD, CADM1, CALM1, CALM2, CALM3, CALR, CALU, CAMK2D, CAMK2G, CAMKK1, CAMTA2, CAND1, CANT1, CANX, CAPN3, CAPN5, CARD8, CARM1, CARS1, CASP3, CASP6, CASP8, CBL, CBS, CBX4, CCDC150, CCDC28B, CCDC32, CCDC34, CCDC86, CCDC88A, CCHCR1, CCN1, CCN2, CCNB1, CCNB2, CCNC, CCND1, CCND3, CCNDBP1, CCNE2, CCNF, CCNG1, CCNG2, CCNH, CCNI, CCNJL, CCNK, CCNL1, CCPG1, CCT2, CCT5, CCT7, CD109, CD164, CD22, CD302, CD47, CD55, CD72, CD74, CD81, CD83, CDC14B, CDC16, CDC20, CDC25A, CDC25B, CDC27, CDC37, CDC42, CDC42EP3, CDC42EP4, CDC45, CDC6, CDCA2, CDCA3, CDCA5, CDH1, CDH11, CDK11A, CDK3, CDK5, CDK5R1, CDK5RAP2, CDK7, CDK8, CDKN1A, CDKN1B, CDKN1C, CDKN2A, CDKN2C, CDKN3, CDR2L, CEBPB, CEBPD, CEBPZ, CELF1, CELF2, CENPA, CENPB, CENPC, CENPF, CENPH, CENPL, CEP55, CEP70, CERK, CERS5, CETN2, CFAP298, CFAP410, CFAP70, CFL1, CFLAR, CHAC2, CHCHD1, CHD4, CHD7, CHEK1, CHMP1A, CHMP2B, CHN1, CHRDL1, CHST11, CHST2, CHSY1, CHUK, CIAO3, CINP, CKAP4, CKS2, CLCC1, CLCN3, CLCN4, CLDN12, CLDN7, CLIC4, CLIP1, CLIP4, CLK2, CLK4, CLN3, CLN6, CLTC, CMTR1, CNKSR2, CNN3, CNNM2, CNOT2, CNTROB, COBLL1, COIL, COL11A1, COL12A1, COL16A1, COL24A1, COL2A1, COL3A1, COL5A2, COL6A1, COL6A2, COL9A3, COPG2, COPS6, COQ7, CORO2A, CORO2B, CORO7, COTL1, COX17, COX4I1, COX7B, COX7C, COXFA4, CPD, CPSF3, CPSF6, CPSF7, CPT1A, CRABP1, CREB1, CREBBP, CRIP2, CRK, CRYAB, CRYZL1, CSE1L, CSF1, CSGALNACT1, CSNK1A1, CSNK1D, CSNK1G2, CSRNP1, CSRP1, CST3, CSTB, CSTF3, CTBP1, CTBP2, CTH, CTNS, CTSC, CTSH, CTSL, CTTN, CUL1, CXCR4, CYB5A, CYB5B, CYB5R3, CYC1, CYCS, CYLD, CYP1B1, CYP4V2, CYTH2, DAAM1, DAAM2, DAB2, DAPK3, DBN1, DBNL, DBR1, DCAF13, DCAF17, DCC, DCT, DCTD, DCTN1, DCTN2, DCTN3, DCTN6, DCXR, DDA1, DDAH1, DDAH2, DDHD1, DDIT3, DDIT4, DDOST, DDR2, DDX10, DDX21, DDX23, DDX3X, DDX42, DDX46, DDX6, DEAF1, DEF8, DENND3, DERL3, DGAT1, DGCR8, DHCR24, DHCR7, DHFR, DHPS, DHRS12, DHRS7, DHTKD1, DHX30, DHX9, DICER1, DIPK2A, DIS3, DKK3, DLD, DLG3, DLG5, DLGAP4, DMD, DMTF1, DMXL2, DNAJA3, DNAJB1, DNAJB12, DNAJB6, DNAJB9, DNAJC15, DNAJC3, DNAJC4, DNER, DNM1, DNM2, DNMT1, DOCK1, DOCK4, DOLPP1, DONSON, DOP1B, DPEP1, DPM1, DPM2, DPM3, DPYD, DPYSL2, DPYSL3, DRC4, DRC9, DROSHA, DSCC1, DSEL, DST, DTD2, DTNA, DUSP10, DUSP11, DUSP16, DUSP6, DUSP9, DVL1, DVL2, DYNC1I1, DYNC1I2, DYRK1A, DYRK2, DYRK4, DZIP3, E2F1, E2F2, E2F5, E2F6, E2F8, EBNA1BP2, ECE1, ECE2, ECH1, ECHS1, ECI2, ECT2, EDA, EDIL3, EDNRB, EEF2, EEF2K, EFHD1, EFNB2, EFNB3, EFR3A, EFS, EGLN1, EGLN3, EGR2, EHF, EIF1AD, EIF2AK1, EIF2AK2, EIF2AK3, EIF2B1, EIF2B2, EIF2B3, EIF2B5, EIF3A, EIF3K, EIF3L, EIF4A1, EIF4A2, EIF4B, EIF4E, EIF4EBP1, EIF4G1, EIF4G2, EIF4G3, EIF5A, ELFN2, ELK1, ELMO1, ELOVL6, ELP1, ELP3, EME1, EMP3, ENAH, ENG, ENO1, ENO2, ENPP1, ENPP2, EOGT, EP300, EPB41L1, EPB41L4A, EPB41L4B, EPHA2, EPHB2, EPHB4, EPHX1, EPM2AIP1, EPOR, EPRS1, EPS15, ERBB2, ERBB3, ERC1, ERCC1, ERCC2, ERCC3, ERCC4, ERCC8, ERGIC2, ERN1, ERO1A, ERP29, ESYT2, ETF1, ETS1, ETS2, ETV1, ETV4, EVI2A, EXD2, EXOSC1, EXOSC4, EXOSC5, EXOSC9, EXT1, EXT2, EYA3, EYS, EZH2, EZR, F3, F8, FAAP100, FADD, FAM114A2, FAM120A, FAM131A, FAM13A, FAM3C, FANCD2, FANCF, FANCL, FARP1, FARS2, FASN, FAU, FBLN1, FBXL4, FBXL6, FBXL7, FBXL8, FBXO9, FBXW8, FCGR2A, FCHO2, FCHSD1, FCHSD2, FDX1, FECH, FEN1, FERMT2, FEZ1, FGD4, FGF2, FGFR1, FGFR2, FGFR3, FGFR4, FGL2, FH, FHL1, FHL2, FIGNL1, FIRRM, FJX1, FKBP11, FKBP4, FLNA, FLNB, FLOT1, FLRT3, FLVCR2, FN1, FNTA, FOLH1, FOS, FOSB, FOSL1, FOXC1, FREM2, FRK, FRMD4A, FRS2, FRS3, FRZB, FSCN1, FST, FUT8, FXR1, FYCO1, FYN, FYRD1, FZD1, FZD7, G3BP2, GAA, GAB1, GAB2, GABARAPL1, GABBR1, GABPB1, GABRA5, GADD45A, GADD45B, GADD45G, GALNT6, GAMT, GAR1, GART, GAS2, GAS6, GATM, GBE1, GBP1, GCDH, GCH1, GCLC, GCNT2, GDI2, GDPD5, GEM, GEMIN4, GGA1, GGCX, GGPS1, GID4, GINM1, GINS3, GIT1, GIT2, GJA1, GJC1, GLA, GLCCI1, GLCE, GLMN, GLO1, GLOD4, GLRX, GLT8D1, GLUL, GLYR1, GMPPB, GMPR, GMPS, GNA11, GNA13, GNAI3, GNAQ, GNAS, GNB1, GNB2, GNB4, GNE, GNG10, GNG12, GNG2, GNG4, GNG5, GNG7, GNPAT, GNS, GOLGA5, GOLT1B, GORASP2, GPAM, GPATCH2, GPC3, GPCPD1, GPD1L, GPI, GPLD1, GPR137, GPR37, GPRASP1, GPS2, GPX3, GRB10, GRB2, GREB1, GRIK3, GRINA, GRN, GSDMB, GSK3B, GSN, GSS, GSTA1, GSTM1, GSTM2, GSTT1, GTF2A1, GTF2B, GTF2E1, GTF2F2, GTF3C4, GTPBP1, GTPBP4, GTPBP8, H1-0, H1-2, H1-4, H2AC11, H2AC8, H2AX, H2AZ1, H2AZ2, H2BC12, H2BC15, H2BC3, H3-3B, HACL1, HACL2, HADH, HADHA, HAND2, HARS2, HAS2, HAT1, HAX1, HBEGF, HBP1, HCFC1, HDAC1, HDAC2, HDAC5, HDAC8, HDAC9, HDGFL2, HELQ, HERPUD1, HES1, HESX1, HEXA, HEXB, HEXIM2, HFE, HIF1A, HIP1R, HIPK2, HK1, HLA-A, HLA-C, HLA-DMA, HLA-E, HLA-F, HLF, HMGA1, HMGB1, HMGB2, HMGCR, HMGCS1, HMGN2, HMGXB4, HMOX1, HNRNPA3, HNRNPAB, HNRNPL, HNRNPM, HNRNPU, HNRNPUL1, HOMER1, HOMER2, HOXB13, HOXD11, HOXD3, HOXD9, HPDL, HPS1, HPSE, HRAS, HS3ST3B1, HS6ST2, HSD17B10, HSD17B14, HSD3B7, HSP90AA1, HSPA1A, HSPA1B, HSPA8, HSPB1, HSPBP1, HSPD1, HSPH1, HTATSF1, HUNK, HUWE1, ICA1, ICAM1, ICAM2, ID1, ID2, ID3, ID4, IDH1, IDH3A, IDS, IDUA, IER2, IFFO2, IFI16, IFI30, IFI35, IFI44, IFI6, IFIT1, IFIT2, IFIT3, IFITM1, IFNAR2, IFRD1, IFT88, IGF1R, IGF2R, IGFBP2, IGFBP4, IGFBP5, IGFBP7, IKBKB, IL13RA1, IL16, IL17RA, IL17RB, IL27RA, IL4R, IL6R, IL7R, ILF2, ILF3, IMPACT, ING4, INPP4B, INPP5E, INTS6, INTS7, IPO7, IQCC, IQGAP3, IRAK1, IRAK2, IRF3, IRF7, IRF9, IRS1, IRS2, ISCA1, ISCU, ISG15, ISG20, ISG20L2, ISYNA1, ITCH, ITGA1, ITGA2, ITGA4, ITGA5, ITGA6, ITGA7, ITGAE, ITGAV, ITGB1, ITGB1BP1, ITGB5, ITGB6, ITGB8, ITPKA, ITSN1, JAG1, JAK1, JAK2, JAKMIP2, JCAD, JKAMP, JMJD6, JPT1, JUN, JUNB, KARS1, KAT5, KAT6B, KATNA1, KBTBD11, KCNB2, KCNC4, KCNJ3, KCNK1, KCNK5, KCNMB3, KCNMB4, KCNN4, KCNS3, KDM3A, KHDRBS1, KIAA0586, KIF13B, KIF1B, KIF20A, KIF23, KIF2C, KIF4A, KIF5A, KIF5B, KIFC1, KITLG, KLF10, KLF4, KLF6, KLF9, KLHL24, KLHL5, KLK6, KNL1, KNTC1, KPNA1, KPNB1, KRT18, LAMA2, LAMB1, LAMB2, LAMC1, LAMP1, LAPTM5, LARGE2, LAT, LATS2, LCLAT1, LCMT1, LCOR, LDAF1, LDB1, LDHA, LDHB, LDLR, LDLRAP1, LDOC1, LGALS1, LGALS3, LGALS3BP, LGR4, LHFPL2, LIF, LIG3, LIG4, LIMK1, LIN37, LIPA, LITAF, LLGL1, LMCD1, LMNB1, LMTK2, LPAR1, LPCAT3, LPCAT4, LPL, LRAT, LRCH1, LRP1, LRP10, LRP3, LRP8, LRPAP1, LRPPRC, LRR1, LRRC41, LRRN3, LSM1, LSM12, LSM2, LSM3, LSM7, LST1, LTB4R, LTBP4, LTK, LUM, LY6E, LYN, MAD2L1, MADD, MAGEA6, MAGED2, MAGI1, MAGT1, MAK16, MAL, MAML3, MAOA, MAP1B, MAP1LC3B, MAP2K1, MAP2K2, MAP2K4, MAP2K5, MAP2K6, MAP3K1, MAP3K12, MAP3K3, MAP3K5, MAP3K7, MAP4, MAP4K3, MAP4K4, MAPK1, MAPK10, MAPK11, MAPK12, MAPK13, MAPK14, MAPK3, MAPK7, MAPK8, MAPK9, MAPKAP1, MAPRE1, MAPT, MARCKSL1, MARF1, MARK2, MARK4, MARS2, MAT1A, MAT2B, MATN1, MAVS, MBD2, MBD3, MBOAT2, MBP, MBTPS2, MC1R, MCAT, MCCC1, MCCC2, MCM2, MCM3, MCM3AP, MCM4, MCM5, MCM6, MCM7, MCM8, MCOLN2, MCTS1, MDH2, MDM2, MDM4, MDN1, MECOM, MECP2, MED1, MED11, MED12, MED13, MED14, MED16, MED28, MED30, MED7, MEF2C, MEF2D, MEIS1, MELK, MEN1, MEST, MET, METAP1, METTL1, METTL16, MFAP2, MFAP3L, MFGE8, MFN1, MFN2, MGA, MGP, MGST2, MGST3, MIA, MIA3, MICAL2, MICOS13, MID1IP1, MIIP, MINDY1, MINDY4, MIS12, MIS18A, MITF, MKI67, MKKS, MKLN1, MKNK2, MLH1, MLLT10, MLST8, MMAA, MMD, MMP14, MMP15, MMUT, MNAT1, MNT, MOB3A, MOBP, MOCOS, MORC3, MORF4L1, MORF4L2, MPG, MPHOSPH9, MPRIP, MPZL1, MPZL2, MRE11, MRFAP1L1, MRI1, MROH1, MRPL12, MRPL33, MRPL36, MRPL48, MRPL51, MRPL52, MRPL55, MRPL57, MRPL9, MRPS18A, MRPS18B, MRPS34, MSH3, MSH5, MSMO1, MSN, MSRB3, MT1F, MT2A, MT3, MTAP, MTERF1, MTFR2, MTHFD2, MTIF2, MTM1, MTMR14, MTMR3, MTOR, MTUS1, MXI1, MYB, MYC, MYEF2, MYH10, MYH14, MYL12B, MYL5, MYO18A, MYO1C, MYO5C, MYO6, MYO9B, N4BP1, NAA38, NAAA, NAB2, NAMPT, NANOS1, NAP1L1, NASP, NAT1, NAV2, NBL1, NBN, NCAM1, NCAPD2, NCAPG2, NCAPH2, NCK2, NCOA2, NCOA3, NCOA6, NCOR1, NCSTN, NDC1, NDC80, NDFIP2, NDN, NDRG1, NDRG4, NDUFA13, NDUFA2, NDUFA8, NDUFB3, NDUFS1, NDUFS3, NECTIN3, NEIL3, NEK2, NELFA, NELFCD, NEO1, NETO2, NF2, NFATC1, NFATC4, NFIL3, NFKB1, NFKBIA, NFKBIB, NFKBIE, NID1, NINJ1, NIP7, NIPAL3, NLK, NLRC5, NME1, NME1-NME2, NME2, NMRAL1, NNT, NOCT, NONO, NOP56, NOP58, NOTCH1, NOTCH2, NPC2, NPDC1, NPEPL1, NPHP3, NPRL3, NR2F2, NR3C1, NR4A1, NR4A2, NRAS, NRG2, NRGN, NRIP1, NRL, NRP1, NRP2, NRXN1, NSDHL, NSG1, NSMAF, NSUN6, NT5DC1, NT5E, NTHL1, NUCB2, NUCLEOLIN, NUDT1, NUDT11, NUDT4, NUDT5, NUDT7, NUDT9, NUF2, NUMB, NUP107, NUP155, NUP205, NUP35, NUP37, NUP42, NUP62, NUP85, NUP88, NUP93, NUSAP1, NXT2, OARD1, OAS1, ODC1, OGDHL, OGG1, OLA1, ONECUT2, OPA1, OPHN1, OPN3, OPTN, OR2B6, ORAI1, ORC4, ORC5, OSBPL1A, OSBPL3, OSMR, OTUD4, OXR1, P2RX4, P2RX7, P2RY1, P4HA2, P4HB, PABPC1, PADI2, PAFAH1B1, PAFAH1B3, PAIP1, PAK1, PAK1IP1, PAK4, PALLD, PALM, PAM, PAPOLA, PAPSS1, PARD6A, PARK7, PARP1, PATL1, PATZ1, PBK, PBX2, PCBD1, PCBD2, PCBP2, PCDH17, PCDH18, PCDH20, PCDH7, PCDHB15, PCGF3, PCLAF, PCLO, PCM1, PCMTD1, PCNA, PCOLCE, PCSK7, PCTP, PCYT1B, PDCD6, PDCD6IP, PDE3B, PDE4B, PDE4DIP, PDE6B, PDGFC, PDGFD, PDGFRL, PDHX, PDIA3, PDK1, PDK3, PDLIM4, PDLIM5, PDPK1, PDPN, PDS5B, PDSS2, PEA15, PEBP1, PEG10, PER1, PEX14, PEX3, PEX5, PFAS, PFDN4, PFDN5, PFKFB2, PFKFB3, PFKP, PFN1, PGAP1, PGD, PGK1, PGM1, PHACTR2, PHB1, PHF11, PHF3, PHGDH, PHKA1, PHLDA2, PHLDB1, PHTF2, PHYH, PI4KA, PI4KB, PIAS2, PICK1, PIGA, PIGB, PIGS, PIGT, PIGZ, PIK3AP1, PIK3C2A, PIK3CA, PIK3CB, PIK3CD, PIK3IP1, PIK3R1, PIK3R2, PIKFYVE, PIP5K1A, PIP5K1C, PIR, PISD, PITPNB, PITPNM1, PKIG, PKM, PKP4, PLA2G15, PLA2G4A, PLA2G4B, PLAAT1, PLAAT3, PLAAT4, PLAT, PLAUR, PLCB1, PLCE1, PLCG1, PLD3, PLK1, PLK4, PLP2, PLPP1, PMAIP1, PMEPA1, PMF1, PMM1, PMP22, PMPCA, PNKP, PNN, PNO1, PNPLA6, PNPO, POC1A, PODXL, POFUT1, POLB, POLD1, POLD2, POLD4, POLE, POLH, POLL, POLM, POLR1C, POLR2A, POLR2B, POLR2E, POLR2F, POLR2G, POLR2H, POLR2I, POLR2L, POLR3D, POU4F1, POU6F1, PPA1, PPARGC1A, PPARGC1B, PPAT, PPFIA4, PPIA, PPID, PPM1D, PPP1CA, PPP1CC, PPP1R12A, PPP1R15A, PPP1R26, PPP2CA, PPP2CB, PPP2R1A, PPP2R2A, PPP2R3A, PPP2R5D, PPP5C, PPP6R3, PPRC1, PPT1, PRC1, PRCP, PRDM2, PRDX1, PRDX2, PRDX5, PRELID2, PREP, PRIM1, PRKAB1, PRKACA, PRKACB, PRKAR1B, PRKAR2A, PRKCA, PRKCD, PRKD3, PRKRA, PRNP, PROCR, PROM1, PRPF31, PRPF6, PRSS21, PRTG, PSAP, PSAT1, PSEN2, PSENEN, PSMA2, PSMA3, PSMA4, PSMA6, PSMA7, PSMB2, PSMB3, PSMB5, PSMB6, PSMB7, PSMB8, PSMB9, PSMC1, PSMC2, PSMC6, PSMD1, PSMD5, PSME1, PTGDS, PTK7, PTN, PTP4A1, PTPN1, PTPN11, PTPN12, PTPN4, PTPRD, PTPRJ, PTPRO, PTPRS, PTPRZ1, PTTG1, PURA, PWP1, PXN, PYCARD, PYCR1, PYGB, PYGM, QRICH1, QSOX1, RAB11A, RAB14, RAB22A, RAB2A, RAB34, RAB39B, RAB3D, RAB3GAP1, RAB3IL1, RAB7A, RABGAP1, RABGAP1L, RAC1, RACK1, RAD1, RAD17, RAD23A, RAD23B, RAD50, RAD51, RAD51AP1, RAD51B, RAF1, RAI14, RALB, RALBP1, RALGDS, RAMP1, RAN, RANBP1, RANBP10, RANBP2, RAP1B, RAP1GAP, RAP1GAP2, RAPGEF1, RARA, RARRES1, RASA1, RASGRP3, RASL11A, RB1, RBBP8, RBFOX1, RBKS, RBL1, RBL2, RBM14, RBM18, RBM34, RBM38, RBM39, RBM5, RBMS1, RBP1, RBX1, RCAN1, RCBTB2, RCHY1, RCL1, RDH10, RDH5, RDX, RECK, RECQL, RELA, RELL1, RENBP, RER1, REST, RFC1, RFC3, RFC4, RFX5, RFXAP, RGL1, RGL2, RGP1, RGS10, RGS14, RGS16, RGS2, RHOA, RHOBTB3, RHOC, RHOQ, RHOT2, RHPN2, RIF1, RILPL2, RIMOC1, RIMS2, RIN2, RIN3, RIOK1, RIPK1, RIPK2, RLBP1, RMI1, RNASE4, RNASEH1, RND2, RND3, RNF121, RNF126, RNF13, RNF138, RNF139, RNF141, RNF145, RNF208, RNF216, RNF38, RNH1, ROBO3, ROCK1, ROCK2, ROPN1B, RPA3, RPL11, RPL13, RPL13A, RPL15, RPL23, RPL23A, RPL3, RPL36AL, RPL4, RPL5, RPL6, RPL9, RPLP0, RPN1, RPN2, RPS10, RPS11, RPS14, RPS15, RPS16, RPS18, RPS19, RPS23, RPS28, RPS29, RPS6, RPS6KA1, RPS6KA5, RPS6KB1, RPS6KB2, RPS7, RPS8, RRAGD, RRAS, RREB1, RSRP1, RTF2, RTTN, RUFY3, RUNX1, RUVBL1, RXRA, RXRB, RXRG, RXYLT1, S100A1, S100A10, S100A11, S100A4, S100A6, S100B, SAMD4A, SAMM50, SAR1B, SASS6, SAT1, SATB1, SBF1, SBNO2, SCAF11, SCAI, SCAMP1, SCARA3, SCD, SCFD2, SCIN, SCN1B, SCN4B, SCN9A, SCRG1, SCUBE1, SCUBE2, SCYL1, SCYL2, SDC1, SDC4, SDHAF1, SEC14L1, SEC22A, SEC24A, SEC24D, SEC61A1, SEC61B, SEC62, SEC63, SEH1L, SEL1L3, SELENOI, SELENOP, SELENOT, SEMA3B, SEMA3C, SEMA4F, SEMA5A, SENP2, SERINC1, SERPINE2, SERPINF1, SERPINI1, SERTAD1, SERTAD2, SET, SGCE, SGO2, SGPL1, SGTB, SH2B1, SH2B2, SH3BGRL2, SH3D19, SHB, SHC1, SHC2, SHC3, SHROOM2, SHROOM3, SIGMAR1, SIRPA, SIVA1, SKA2, SKP1, SLC11A2, SLC13A3, SLC16A1, SLC16A2, SLC16A3, SLC16A6, SLC17A5, SLC18A1, SLC1A4, SLC1A5, SLC20A2, SLC25A1, SLC25A10, SLC25A12, SLC25A13, SLC25A3, SLC25A44, SLC25A51, SLC27A2, SLC27A5, SLC29A1, SLC29A2, SLC29A3, SLC29A4, SLC2A1, SLC2A3, SLC2A4, SLC30A1, SLC31A1, SLC31A2, SLC35B1, SLC35B4, SLC35F2, SLC36A4, SLC38A10, SLC38A2, SLC39A8, SLC3A2, SLC40A1, SLC43A3, SLC47A1, SLC48A1, SLC4A7, SLC5A3, SLC5A6, SLC66A3, SLC71A2, SLC7A11, SLC7A2, SLC7A3, SLC9A7, SLIT2, SLITRK1, SLPI, SMAD1, SMAD2, SMAD3, SMAD4, SMAD7, SMARCA1, SMARCC1, SMARCE1, SMC3, SMC4, SMG7, SMIM14, SMNDC1, SMO, SMOX, SMPD4, SMTN, SMURF1, SMURF2, SMYD2, SNAI1, SNAP23, SNAPC3, SNAPIN, SND1, SNN, SNRNP200, SNRPA1, SNRPC, SNRPF, SNUPN, SNX10, SNX2, SNX4, SNX5, SOAT1, SOCS2, SOCS3, SOCS5, SOD1, SOD2, SOD3, SON, SORD, SORL1, SOS1, SOX10, SOX2, SOX4, SOX8, SP1, SPARC, SPATA2, SPATA45, SPC25, SPCS3, SPHK1, SPHK2, SPINT1, SPRED2, SPTAN1, SPTBN1, SQSTM1, SRC, SRCAP, SRD5A1, SRF, SRGAP2, SRGN, SRI, SRM, SRPK2, SRPRA, SRPRB, SRPX, SRSF1, SRSF11, SRSF3, SRSF4, SRSF6, SRSF8, SRXN1, SSBP1, SSBP4, SSR2, ST13, ST3GAL1, ST3GAL2, ST3GAL6, ST6GALNAC2, STAM, STAMBP, STARD13, STAT2, STAT3, STAT5B, STC2, STEAP1, STIP1, STK10, STK17B, STK32B, STK38L, STMN1, STOM, STRA6, STRAP, STX2, STXBP2, STXBP5, SUB1, SUCLG1, SUCLG2, SUDS3, SUFU, SUGT1, SULT1A1, SUN2, SUPT16H, SUPT3H, SUPT5H, SURF1, SUV39H2, SVIL, SWAP70, SYNGR1, SYNJ1, SYNJ2, SYNRG, SYPL1, TAB1, TACC3, TAF11, TAF1B, TAF1L, TAF3, TAF5, TAF6L, TAGLN, TAL2, TANK, TAOK3, TAP1, TAS2R13, TBC1D13, TBC1D2B, TBC1D9, TBCA, TBL1X, TBL1XR1, TBP, TBX2, TBXAS1, TCEA1, TCF12, TCF7, TCF7L2, TCFL5, TCP1, TECPR2, TERF1, TEX9, TF, TFB1M, TFCP2L1, TFDP1, TFEB, TFPI2, TFRC, TGFA, TGFB1I1, TGFB3, TGFBR1, TGFBR3, TGFBRAP1, TGIF1, TGS1, THBS1, THBS3, THBS4, THOC1, THRAP3, THRB, THY1, THYN1, TIAM1, TIFA, TIGAR, TIMCC, TIMM10, TIMM23, TIMM8B, TIMM9, TIMP2, TIMP3, TIPRL, TJP1, TJP2, TK1, TKTL1, TLE1, TLE5, TLK2, TLR2, TM4SF1, TMBIM6, TMC6, TMCC1, TMCO6, TMEM167A, TMEM177, TMEM248, TMEM43, TMEM44, TMEM51, TMSB10, TMSB15A, TMSB4X, TMT1A, TMX1, TMX4, TNFRSF10B, TNFRSF11A, TNFRSF19, TNFRSF1A, TNFRSF21, TNFRSF25, TNFSF10, TNIK, TNK2, TNNI3, TNPO1, TNPO2, TNRC6C, TNS1, TOB1, TOMM20, TOMM22, TOMM34, TOMM40, TONSL, TOP2A, TOR3A, TP53, TP53BP2, TP53I11, TP53RK, TP73, TPD52, TPM1, TPM2, TPM4, TPP1, TPR, TPX2, TRADD, TRAF4, TRAF6, TRAFD1, TRAM2, TRAT1, TREX1, TRIB1, TRIB2, TRIM14, TRIM2, TRIM21, TRIM25, TRIM36, TRIM46, TRIM47, TRIP10, TRIT1, TRMT61A, TRNP1, TRNT1, TSC1, TSC22D1, TSC22D3, TSGA10, TSPAN33, TSPAN4, TSPAN8, TSSC4, TTK, TTLL7, TUBA1A, TUBB, TUBB2B, TUBB3, TUBE1, TUFT1, TULP3, TUSC2, TUSC3, TXN, TXNDC15, TXNDC16, TXNL4A, TYMS, U2AF1, U2AF2, UBA2, UBA3, UBA52, UBE2A, UBE2B, UBE2C, UBE2D1, UBE2E3, UBE2G1, UBE2G2, UBE2H, UBE2J2, UBE2K, UBE2M, UBE2N, UBE3C, UBP1, UBR5, UBTF, UBXN4, UCK1, UGCG, UGGT1, UGP2, UGT2B7, UHRF2, UNC119, UNC13B, UNG, UQCRH, USF1, USP1, USP10, USP15, USP31, USP33, USP38, UVRAG, VAMP5, VASH1, VAV2, VCAN, VCP, VDAC1, VDAC3, VDR, VEGFA, VEGFB, VIM, VLDLR, VOPP1, VPS37D, VPS52, VWA5A, VXN, WARS1, WASF2, WASF3, WASL, WDHD1, WDR77, WEE1, WIPF1, WLS, WNK1, WNK2, WNK3, WNT3, WWOX, WWTR1, XIAP, XPNPEP1, XPO1, XRCC6, XRN2, YARS1, YBX3, YEATS2, YES1, YIPF6, YJU2B, YKT6, YPEL3, YPEL5, YRDC, YWHAB, YWHAE, YWHAH, YWHAQ, YWHAZ, ZBTB18, ZBTB20, ZBTB35, ZBTB40, ZBTB7B, ZC3H10, ZCCHC14, ZCCHC4, ZFP36L2, ZFP69B, ZFX, ZHX1, ZHX2, ZMAT3, ZMIZ1, ZMYND8, ZNF134, ZNF148, ZNF160, ZNF180, ZNF202, ZNF274, ZNF280D, ZNF30, ZNF354B, ZNF436, ZNF449, ZNF45, ZNF460, ZNF506, ZNF529, ZNF532, ZNF595, ZNF664, ZNF706, ZNF711, ZNF799, ZSCAN32, ZW10, ZWILCH, ZWINT, ZXDB
